Source: Rummagene, which extracts columns of genes from supplementary tables. Genes are given as human symbols even where the study used another organism, and not in the table's order.

Genes (89): ADAR ADORA2B ANXA1 APOBEC1 B2M BCL10 BCL2 BST2 C3 CCL4 CD44 CD8B CDO1 CFB CST3 CXCL1 CXCL10 CXCL16 CXCL2 DEFB1 DHX58 DUSP7 EIF2AK2 F2R FCMR FN1 GBP2 GCH1 GSTP1 HSP90AB1 HSPD1 ICAM1 IFI27 IFI35 IFIT3 IFITM1 IFITM2 IFITM3 IFNGR1 IFNGR2 IL15 IL1A IL1B IL1RN IRGM ISG15 ITGB6 JAK1 JAK2 LCN2 LGALS3BP LTB4R LTF LY96 MAP2K1 MX2 MYD88 NFKB1 NFKBIA NFKBIZ NGF NLRX1 NPPB OAS2 OSMR PCBP2 PGLYRP1 PGLYRP4 PPBP PRDX5 PSMB8 PTPN1 RIGI RSAD2 S100A14 S100A8 S100A9 SAMHD1 SBNO2 SOCS3 SOCS6 TFRC TNF TNFAIP3 TNFRSF1A TRAFD1 USP18 XAF1 YWHAZ
Column: v1.xml-Table_2-Gene_symbol

Paper: PMC3722258
